Paper: PMC11577441
Source: Rummagene, which extracts columns of genes from supplementary tables. Genes are given as human symbols even where the study used another organism, and not in the table's order.

Column: JEM_20230079_TableS3.docx-0-Patient_ID
Genes (12): EMCN, MUC1, MUC12, MUC13, MUC15, MUC16, MUC17, MUC2, MUC4, MUC6, MUC7, MUC8
